Source: Rummagene, which extracts columns of genes from supplementary tables. Genes are given as human symbols even where the study used another organism, and not in the table's order.

Genes (5): IFIT1, ISG20, MX1, STAT1, STAT2
Column: 726_2021_Article_3077.nxml--Gene_name
Caption: Total RNA was isolated from BEAS-**2**  The sequences of primers used in the present studyJak1Anti-senseSTAT1STAT2IFN-βIFN-αMX1ISG20IFIT1

Paper: PMC8441250
